Paper: PMC4161482
Source: Rummagene, which extracts columns of genes from supplementary tables. Genes are given as human symbols even where the study used another organism, and not in the table's order.

Column: ppat.1004381.s006.xlsx-3D-liver_model_without_amoebae-Unnamed_3
Caption: using liquid chromatography–mass spectrometry (LC-MS/MS) analysis (Table S1). From the 64 human-specific proteins identified (**Table S2**)  Human proteins in the secretome of the 3D-liver model in the absence or in the presence of E. histolytica. Human proteins were identified with the H. sapiens UniProt database and matches with the B. taurus UniProt database were removed.(XLSX)  Click here for additional data file
Genes (64): CFI CLEC3B VAT1 APOA2 ARSJ ALB FN1 SERPINE1 TCAF2 SPATS2L APOB NPC2 C3 SERPIND1 KRT9 CFH C5 SERPING1 CLSTN1 KRT10 COL1A1 MAN1A1 SERPINF2 PAQR9 QSOX1 FGG ITIH2 AGT CLU APOE AHSG AMBP PCDHA6 SCN2A APOA1 TGFBI PCSK9 NID1 GSTP1 TF KRT2 HP DNAH10 GPD1L CUTA AFP FGB PLAU SERPINF1 TAGLN2 HPX TLR6 KRT1 GC SERPINA1 SERPINC1 KNG1 VTN ZNF618 FGA LYZ KRT18 ORM1 CELSR1

Column: ppat.1004381.s006.xlsx-3D-liver_model_with_amoebae-Unnamed_3
Genes (130): ZCWPW1 MIF GPI TPI1 PPP2R1A KRT6A XRCC5 PRDX1 KRT17 TIGD1 SERPINH1 ODR4 TLN1 LRFN2 ZDHHC17 ENO1 RANBP1 RELN GAPDH KPNB1 RPS14 EEF2 CFB PRKDC SASH1 PAK5 FASN PNN ANXA5 DSC1 ASXL1 GPRASP1 CCT5 CLIC4 HSP90AB1 LDHB TKT PGD PFAS KRT8 ACTMAP RNH1 SNX20 ALPL HSD3B7 NCAPH SERPINA5 HIVEP2 PHKG1 HSP90AA1 ANO6 XRCC6 GART HRNR ANXA1 EZR PFN1 HLA-DPA1 MTRF1 THBS2 NNMT SCML2 QPRT THAP4 MARCKS WARS1 B2M ATP5F1A URI1 HSPA8 UCHL1 ALDOA CAPN2 KRT19 C1R HDGF ANXA2 WDR1 IQCK TAGLN CEP85L RP1 LGALS1 APOH PSME1 RBP4 RPLP0 PRDX6 ANXA4 ZFAND4 DHX57 LGALS3BP SPRY1 PCSK5 YWHAB AHNAK TUBB6 TSGA10IP BTF3 SPTAN1 LRG1 TSC22D1 PDIA3 ARHGDIA ATP6AP2 STIM2 PLG PKM FLNA A1BG PITPNM3 HSPB1 PEBP1 PSME2 IFTAP COL3A1 ALDH1A1 FAM50A DIAPH1 LDHA EBLN2 FOXP4 ADGRL2 IDH1 PLS3 TXN C4A GSN HNRNPU ZNF644

Column: ppat.1004381.pdf-2-Short
Genes (10): LRG1 MIF SERPINA5 ANXA5 ANXA2 LGALS3BP HDGF GPI RBP4 CFB
